Source: Rummagene, which extracts columns of genes from supplementary tables. Genes are given as human symbols even where the study used another organism, and not in the table's order.

Genes (25): ESRRA ESRRB ESRRG HNF4A HNF4G NR0B1 NR0B2 NR1D1 NR1D2 NR2C1 NR2C2 NR2E1 NR2E3 NR2F1 NR2F2 NR2F6 NR4A1 NR4A2 NR4A3 NR5A1 NR5A2 NR6A1 RORA RORB RORC
Column: v1.xml-Table_1-Gene_Symbol

Paper: PMC3518023
